Paper: PMC10939665
Source: Rummagene, which extracts columns of genes from supplementary tables. Genes are given as human symbols even where the study used another organism, and not in the table's order.

Column: medi-103-e37439-s001.xlsx-Table_S1-Table_S1_Prognostic_GARGs_in_gastric_cancer
Genes (365): ATP8B4 GOLGA8A RPH3A FUT6 UNC13B AP1M2 SCRG1 MYO18A ESCO2 LRBA ZDHHC13 LDLRAD4 STK24 GALNT3 DNM2 RAB31 PRKD1 SREBF1 AP1S2 AIMP1 BCAN DENND5A HAS1 CLU COPZ2 ARFGEF2 SYT4 ARSB RAB11A PLD3 PEX5 GPC3 MAN1C1 CHEK2 TOM1L1 WLS RPGR NDFIP2 AOC3 ST3GAL2 CPQ GLT8D2 MYO6 TMEM87B PCSK1N OCIAD1 FGD1 GOLGA1 TMEM45B DUSP26 IRGM COPG1 GALNT15 GALNT18 MS4A6A F8 CHST14 SEC16A FLNA MMD MSLN CLIP3 PRNP ABCA12 SLC2A4 CHSY3 STMN2 RASSF2 CYTH3 PDE2A GAL3ST2 PDGFC OSBP TLR4 HS3ST2 RHBDF1 DNM3 SLC30A7 KIFAP3 GBA2 SGCE FNDC3A CLSPN TLR7 AP1M1 GAL3ST4 WDR11 ST6GALNAC3 CDIPT GPC6 CAMKMT AP4B1 B4GALNT1 GABARAPL1 CHST7 HOOK2 SPRY1 ARL2 ZDHHC20 ATR KLF5 FAM91A1 MAPK8IP3 UXS1 CDH1 ZDHHC9 MYRF CSPG4 RAB3B FGF7 MAMDC4 TGFB1 ATP8B3 PI4K2B SULF1 GLT8D1 SCARA3 SMPD3 DSE NPY AKAP8 VCAM1 NCS1 MGAT1 RAB12 SLC9A8 IFNGR2 COL1A1 SEC16B NGF GCC1 CRYAB CD59 CEP57 TMEM43 RAB39B FZD8 GFRA1 GJA1 AP1S3 CSGALNACT2 PCSK1 MUC13 MMP16 ABCA5 GALNT13 RNF144A NTN3 CCDC186 PSKH1 AP1G2 ENTPD6 COG3 GALNT16 PPT1 ARL3 SLC35B3 PACS1 LAPTM4A ZFYVE1 CHST10 SREBF2 FAM20C CLCN5 SNAPIN PDGFD CEP85 MYOC MS4A7 MMP14 GAK PDGFRB ARFGAP3 LGI1 RAB14 CST3 FMNL3 HSPB6 VPS33B VPS54 GAPT CHST11 ARHGAP32 PICK1 SPPL2B TLR1 SYN1 RNF122 AP3D1 PRUNE2 RAB25 DHH CLTC PITPNM1 SOD3 ZDHHC19 STX8 GOLGB1 OGN SEC23A MAMLD1 ZDHHC15 MS4A4A VIPAS39 MINK1 IGFBP6 KERA PJA2 AP1AR LGR6 LRP1 ATP8B2 FIBIN CHST3 BEND5 VAMP5 TBC1D23 MMP11 FAM20A AP4S1 LIMK2 SYT11 RAB6B CAT ABCA1 IGFBP1 FUT2 TNFRSF10A APOE PLA2G5 PRKG1 CHAC1 SCLY PIDD1 CD14 BGN GIMAP8 WNT1 GIMAP1 TPST1 MMP24 HTR7 RAB29 VCAN DCN GABARAPL2 KLK11 ADAM10 ST6GAL2 ZDHHC6 NCALD PROS1 FCGR2A HCK GALNT7 TMEM59L ATAT1 CHST12 CAV1 ABCA6 AFTPH BACE1 KCNA5 SDC2 EXTL1 COG6 LEPROT FUT3 LUM DDX31 JAKMIP2 TGFBI PKD2 LMAN2L FEZ1 SLC35A3 SORCS1 NOTCH3 NCAM1 POLQ ST8SIA5 CPE STEAP4 B3GNT3 HDAC5 CALU AZIN2 NAA25 CD36 PPHLN1 GGA1 ATP11A KPNA2 CHST1 OBSL1 TRPM4 CLCN3 SLC26A11 RTN1 SRGN HYAL2 WHAMM F2R F2 BIRC7 A4GALT CCDC170 TMED9 JAM3 ABCG1 CUBN ID1 MAP6 DNMBP ENTPD4 POFUT4 PROC CRHBP LST1 SMO CEP83 RASIP1 TMEM130 MGAT5 TRIM23 UBA5 SIPA1 GLIPR2 NSF FMOD CEPT1 SYNE1 CAV2 FES PCSK7 MGAT4C NFE2L2 OMD HS3ST6 DSEL RAB39A ABCA7 AVPR2 ST6GALNAC5 POSTN CIB1 PRKAA2 MUC1 TMC6 PRELP RNF121 CTSL NOS3 ATL1 PLD4 ZDHHC23 PDE9A EHF TMF1 MCOLN1 ST3GAL4 ST6GAL1 ZDHHC11 VPS13A CLSTN3
